Gene lists read by software from the paper's tables and supplementary files (Rummagene). Names were converted to human gene symbols, whatever the organism studied; row order is not kept.

Genes (7): TBP, GAPDH, B2M, ACTB, RPL13A, PPIA, HPRT1
Column: 10529_2014_1652_MOESM1_ESM.docx-0-Symbol
Caption: Supplementary material 1 (DOCX 14 kb)

Paper: PMC4279059
